Gene lists read by software from the paper's tables and supplementary files (Rummagene). Names were converted to human gene symbols, whatever the organism studied; row order is not kept.

Genes (1394): AKR1A1, RSPH9, HSPA4L, PBDC1, CHMP1B, CAVIN2, FABP4, CAMP, ALPL, POSTN, GLTP, ADO, PLIN3, TPD52L2, PRMT5, DCPH1, RPS23, TPD52, ERP44, CHMP4B, SUSD2, CLU, RPL36, ESD, PYGL, CARS1, SNX1, YWHAH, PLS3, MAPRE1, TCN1, SCIN, INPP5D, MYO1F, CAPZA1, SERPINA6, CPE, EIF3F, RPL17, IARS1, ACO1, ALDH3A1, EPS8L2, ACTR3, PGK1, TYMP, STXBP2, OGA, PUDP, VWF, OTUB1, FLNA, CD44, HMGA1, TSPAN6, PSMB10, ELOB, HEBP2, USP7, CAT, ACAP2, PAIP1, RDX, APOA2, ITPA, ABCA3, ALOX5, RPL3, GGH, LCAT, CAPS, STRAP, SPTAN1, NAPA, PRKDC, PRDX1, TAGLN2, RNASE1, RACK1, CADM4, PTX3, PPP2CB, JCHAIN, NAPRT, RPS25, WDR91, SRI, CNTN1, HNRNPU, HK1, TTC1, USO1, EIF5, CCT7, APLP2, SERPINB5, NAGA, EIF3D, AP3D1, ARHGDIB, PRDX6, ATP5F1A, NQO1, MAN2C1, PDCD6IP, EPS8, HSPA9, UBE2L3, GDI1, NCF2, MVD, STAT3, APOBR, TRIM21, F5, PPIA, CES1, KARS1, GBP2, GBE1, ITGB2, CEACAM5, ADH1C, C2, CCT5, SSB, GSTM2, RPL24, NUDC, RPL22, MARCKS, PGC, CD55, LPP, CLTA, RNASET2, CCT8, ZYX, TFG, RBBP9, TMC5, PCMT1, PFKL, S100A8, LGALS3BP, ERAP1, TPK1, BROX, APP, ITIH2, ATP6V1A, CHMP4A, NARS1, PPP2R1A, S100P, LPXN, SLK, MDH1, CDV3, MUC1, CDH1, MMP9, YBX1, GCA, RAB11FIP1, UBXN1, COTL1, RANBP3, ADPRH, HEG1, CORO1C, HARS1, STOM, TPMT, PTPRJ, CASP3, UPP1, VWA5A, NCSTN, FBLN1, ADGRF5, DDAH1, CLIC2, NAT1, FABP5, RPS17, PRG2, ERAP2, NDRG2, ASAH1, ARSA, DNAJA1, MANBA, CASP7, FHL1, CTSZ, CRP, NUCLEOLIN, PAICS, NRP1, ERO1A, CD59, PPM1B, VAC14, NAP1L4, EFEMP1, PSMC5, ACTN4, CA1, IGL, RPS12, KYNU, GUSB, CD81, SWAP70, BAIAP2, CFL1, MYO1C, CARHSP1, RNF213, HSPE1, LRRC46, RPS8, SKP1, MTHFD1, CAP1, GLOD4, LUC7L2, APEX1, PLAA, CLIC6, IL18, PITPNB, APRT, EML2, WASF2, C8A, PKM, GSTP1, AKAP9, RMDN3, QSOX1, TF, NLRC4, IFI35, NRDC, PDIA3, SAE1, PLTP, LTBP1, CTSG, LZIC, VNN1, SCARB2, NUCB1, ANXA6, CHL1, ATP5F1B, LRP1, RAP1GDS1, SIAE, MARCO, BLVRB, BKGD, ACP2, MUC7, FSTL1, C1QC, SEC23A, PRG4, PFN1, FTH1, SLC4A1, GPNMB, ANP32E, UBE2M, SEC24D, BST1, NIBAN1, KMT2D, SPINT1, ANPEP, TPP1, TSPAN1, C4B, PITHD1, COPZ1, UCHL1, GDI2, SYNE2, MAN1A1, KCTD12, ACIN1, HNRNPUL2, LMNB1, FCGBP, NIT2, ENPP3, JAML, FDPS, HEXA, GIPC1, SLC38A10, RPS2, SLPI, LPO, LSP1, PACSIN2, PSMD13, RPL7, PSMB9, IL1RAP, CPM, UBA5, NQO2, RPL15, RRBP1, LUM, CHMP2B, CRYM, CST1, BPIFB1, MAN2B2, ITGAL, EIF4A1, ELANE, SNX3, ACBD3, HSPB1, HSP90AB1, PSMD12, MVP, CAPZB, C6, PLBD2, PGD, TGOLN2, PSMA3, SH3KBP1, ADH7, PPP1CB, XPOT, LZTFL1, FUCA1, LGALS1, CD300LF, CSTA, ESYT1, RUFY1, GPS1, MAP4, SMAP2, UAP1, XPO1, BPIFA2, FGG, FCN3, APOB, HLA-DPA1, PAFAH1B2, HP, PTPN23, EIF6, CYCS, HAGH, CD14, RPS11, CSTB, CAPNS1, C3, MUC5B, CLIC1, OLFM4, NPL, PRDX3, RABL6, RAB1B, F13B, TXLNA, NSFL1C, CD63, U2AF2, RPL7A, PRH1, GSTT1, PPP1CC, MYO1D, GPLD1, ADSS2, RPL18A, CRKL, NUTF2, RTN4, ALCAM, NANS, GLUL, IPO9, RPL23, CLTC, APPL1, THOP1, RARRES1, PMM2, GNAQ, EIF3H, ANXA3, AZGP1, HSPBP1, GSTM3, PIK3IP1, DAG1, CAND1, ITGB1, KRT18, APIP, PPP3R1, TWF2, CACNA2D2, PI16, VPS35, CRTAC1, GCN1, AXL, PGM2, ACLY, EML4, THEMIS2, COMT, SLC3A2, GON7, PEPD, CFH, GALE, OGN, EPX, CST3, PROS1, RRAS, PGLYRP2, TES, NSF, UBA7, PSMA2, CNTN6, DPYD, SUB1, RPL6, PROM1, HK2, MAT2A, RPS19, FLII, CST4, EIF3E, RPL8, HPX, RPL34, HYI, FBP1, TARS1, PDXK, YARS1, RWDD1, RALA, IMPA1, CCT2, MAT2B, GLIPR2, LXN, XPO7, LGALS9, CORO1B, FSCN1, PSAP, TPM4, CFB, NHERF1, PLBD1, OGFR, RPS16, CD151, AHSG, UGDH, CIAO1, PTPRE, LMNA, C6orf58, TPPP3, CDC42, TTLL12, SPP1, RPL18, GNS, ATRN, GNAI3, TNFAIP8, CNPY3, CFP, LAMP2, IDI1, PARK7, AGR2, PPT1, ALDOA, EVL, PRDX4, BLVRA, YWHAQ, IL6ST, RPL28, ADAM10, KNG1, SHBG, EIF4G1, F10, ACTN1, GPRC5C, ARHGAP30, PIR, VSIG4, YWHAB, BASP1, PRR4, APOM, DMBT1, EEA1, COPB2, DPP7, FBLN5, PTPRC, PSMD1, SERPINB6, STMN1, MYLK, COPA, HDGF, CAB39, ALDH9A1, PRKCSH, MAPK1, CYB5R2, NAMPT, S100A4, ILF3, RUVBL1, ANXA4, CCS, MYH9, LMAN2, KLK1, VCAN, GMPPA, PDCL3, DCUN1D1, PEBP1, CXCL17, USP14, DYNC1H1, DNAJA2, GLA, LILRB1, ZRANB2, NPEPPS, IDO1, IST1, GRB2, GLB1, MSLN, SH3BGRL, PFN2, DSP, ABRAXAS2, CHI3L1, F12, ATG3, SOD1, ST6GALNAC1, FAH, LRG1, CORO1A, PTPN6, ACAT2, PSMD5, LAP3, SUGT1, NAPSA, RAB14, PIP, PPID, PURA, BIN2, ENO1, UBE4A, MACROH2A1, CPNE1, HDDC2, COPRS, HSPA5, RPL14, MPST, PTPN11, PGM3, CMPK1, BPGM, S100A12, BAG5, VIM, RPL27, TPI1, NCKAP1L, ANXA1, TOMM34, PARP4, MAPK14, DPEP2, PYGB, RABGGTB, NIBAN2, CFHR2, CNDP2, CCAR2, PREP, GET3, PYCARD, ECM1, CALU, APCS, SERPINB3, TIPRL, TUBB, ATP6V1B2, RBKS, ADK, PTPN12, KLKB1, PSMD6, ARPC2, FKBP5, GMFB, OLA1, CALR, EIF4E, HABP2, TXNDC5, OAS3, GCLM, NPM1, ZC3H18, STEAP4, ME1, LTA4H, TTR, MDH2, CAPG, SLC44A2, LGMN, PRDX5, RBP1, CYGB, SLC15A2, RPS14, NUDT4, EIF3L, GC, CENPF, SLC16A3, SERPINB9, PGGT1B, CCDC43, AFM, EIF4H, IDH2, AIF1, CAPZA2, RO60, DCPS, RPSA, TOM1, MUC4, PSMB4, RNASE4, ITIH4, HLA-DRB1, SERPIND1, ERICH5, WDR44, ERH, APOH, PEA15, LYN, RPS4X, DAB2, PAK2, CAPRIN1, MSN, ALDH3B1, PRCP, HNMT, NACA, CSE1L, CTTN, GPX3, LCMT1, EIF4G2, MYL6, UFC1, DBI, C1R, VBP1, RAB5C, MYOF, PSPH, CPD, PPP2CA, HNRNPH1, ARF4, PRMT1, GM2A, PSMC3, FARSB, EEF1B2, IPO7, TXNDC17, SLC44A4, TGFBI, GPRC5A, SRSF3, RP2, CLDN18, RETN, PPP6R3, NTM, PLXDC2, NPEPL1, RSPH4A, PSMD2, APOE, GPD1L, OAS2, GANAB, PGM2L1, RUVBL2, PON1, UGGT1, CP, LDHA, CZIB, TXNRD1, EIF3J, PITPNA, F11R, PVR, GALNT5, ERICH3, PIGR, NIT1, GFPT1, CYRIB, AKR1C2, ADH5, NIF3L1, ARPC4, YKT6, ARPC3, HNRNPA3, SCRN1, NEK9, FOLR1, ANP32B, CRYL1, SERPINB1, RCSD1, PTMA, NUDT5, PPIL1, RAD23B, PGAM1, SERPINB8, STIP1, C5AR1, MYO1B, C1QBP, ANXA11, RPLP2, HSPA4, SASH3, TRIM25, HBB, CTSB, ABCA13, TRIM28, COPG1, TFF3, CYFIP1, PDLIM1, ALOX15, ORM2, PSMC4, VARS1, LCP1, CSF1, PLA2G15, ARSB, YWHAE, SBDS, NPLOC4, CHM, C1orf116, TKFC, PSMB8, PEBP4, VCL, CIAO2A, ZG16B, IFT25, PSMC6, CLIC4, RNH1, SORD, LRRC47, HSPG2, PPP1R7, RPS3A, EIF2S1, FLNB, SERPINA1, SHTN1, PLEK, CDC37, ABHD14B, AQP1, UBA1, CD47, SMPDL3A, RSPH1, CBR1, HSPA8, RIC8A, HTATSF1, PRAM1, DSTN, CAPN2, MUC5AC, PPIB, CORO7, GALM, ALDH2, DOCK2, FERMT3, RAB1A, TSPAN8, LASP1, NUCB2, CTSA, RPL10A, BPIFA1, LIPA, ICAM1, CAST, DHX9, AHNAK, CD82, SORT1, HCLS1, ARG1, BTD, SOD2, GSS, STAT2, LHPP, ADH1B, NT5DC1, GOT2, SPARCL1, AQP5, AARS1, MAP2K1, CANX, RPS7, RPL10, B3GNT2, PSMA6, NRP2, TPP2, CTSH, AMBP, GNPDA1, C5, DPP4, PIP4K2A, APOC1, PSMA1, COPS6, IGFBP2, ALAD, FKBP3, SERPINB4, GMPPB, LYVE1, EHD4, PNP, MAN2B1, DENR, FAM3C, ARPC5, LRBA, AP2A1, RPL4, DNASE2, XRCC5, GPX1, MIEN1, GNAS, OSBP, FTL, HADHA, PSMD8, LBP, CPVL, ST14, CYBB, GGCT, CADM1, C1RL, CSK, HUWE1, RPS18, PPM1G, WDR54, GOLM1, WDR1, EEF1D, SNRNP70, CD5L, CAPN1, SFTPD, CETN2, TWF1, PSME2, PAM, PSMA7, KPNB1, SNX5, FGB, TAGLN, EEF2, ATP1A1, GLRX3, ACP1, HNRNPF, SERPINA4, SEC31A, RARS1, NASP, TSPAN19, GAA, ANXA7, HGD, RPS5, HNRNPK, POR, PAFAH1B1, TXN, APOD, OSCAR, FN1, ANP32A, FKBP15, SAMHD1, DPP9, LYZ, PSMD10, PLCB2, SH3BP1, RPL35, SLAIN1, DSC2, CD2AP, CFHR1, CD36, ERP29, P4HB, MMP8, SNX12, PADI2, GALNT6, IDH1, AIP, DUSP3, GP1BA, PODXL, BZW1, CPNE3, RPL32, PGLS, GRIPAP1, PLD3, EZR, FMOD, AP1B1, PTGES3, CPPED1, TLN1, IPO5, S100A11, NHLRC2, ATP6V0D1, DNM1L, MYDGF, HBD, PICALM, BCHE, SFTPB, GCLC, RPS13, VPS29, MTPN, HNRNPM, IDE, RHOG, SOD3, PSMB3, PDCD4, HINT1, OSCP1, BPIFB2, CD109, CMBL, EIF3B, S100A6, CTSC, AKR1B10, SPN, TUBA4A, CTBS, PSMB7, ATG7, WARS1, MAP1A, RPS28, CCT6A, NAGK, ARHGAP18, PSME1, GPX4, LANCL1, PSMD3, PRDX2, DNPH1, GALNS, HK3, A1BG, PSMA4, PSMB1, PSMD11, TXNL1, PPP6C, PPA1, PNPO, PCBP1, PCBD1, ITIH3, F2, C7, DCTN2, CLINT1, PPP1CA, MIF, FABP3, VCP, TBCB, GBP1, GNAI2, GORASP2, CFI, NADSYN1, RAP1B, TFRC, SEC23B, C16orf89, ITGAM, MTAP, COPS2, SELL, GSR, DDAH2, RANBP1, RBM8A, A2M, CA6, IQGAP2, DARS1, GYG1, PA2G4, UGP2, HNRNPA2B1, HSP90AA1, CD9, SPARC, MUC16, AP2B1, EIF5B, PSMC2, TMC4, AK1, HPRT1, C19orf33, CNN2, BLMH, VASP, NAP1L1, HOPX, NMI, DPYSL2, PTER, LANCL2, SH3BGRL3, HMGN1, SEC24C, CD163, EIF3M, IFT27, C1QB, TMOD3, GMFG, EPRS1, NCF4, AGT, C4BPA, ECH1, ENOPH1, NUDT3, ACE, LGALS3, SLC6A14, PLS1, TALDO1, FGGY, RAB35, CEACAM6, EIF2B1, ATP6V1C1, NUCKS1, ABCF1, MPO, H4C1, ORM1, SPTBN1, SERPINA3, UBA6, LTF, CCT4, GFUS, EPS15, IQGAP1, HLA-DRA, SERPINB2, RSU1, HMGN5, MNDA, APOA4, DPP3, ARRB1, VTN, LYPLA1, PHPT1, CTSL, FETUB, EIF3A, ACP5, TGM2, ISYNA1, CPN2, APEH, ITIH1, HYOU1, EIF4B, F9, G6PD, SNX2, BPNT1, SRSF1, DENND4C, SERPINA7, AKR1B1, SMS, EPS15L1, GOT1, ST6GAL1, TBC1D13, F13A1, CRISP3, FUCA2, SELENBP1, C8G, ASS1, SDF4, FBXO6, CD46, DLGAP4, TKT, CCT3, CHIT1, COPS3, RABGGTA, GMDS, GPD1, HSP90B1, HEXB, CCDC6, ENO2, SERPING1, PRKCD, AHSA1, RPL13, SERPINF2, APOA1, ATP6V1H, CTSD, HSPH1, EEF1G, YWHAG, BTF3, PPA2, CKB, PSMB2, EPB41L3, DIS3L2, SEC13, CRLF3, RPS9, RPL35A, XRCC6, CAPN5, PDIA6, PPP6R1, PRTN3, TATDN1, ANXA5, TSG101, PFKP, TCP1, VPS26A, TIMP1, SERPINB10, SCGB1A1, ARF6, USP15, ICAM3, RNPEP, PLEC, CGREF1, ATP6V1E1, RCN1, LRRFIP1, GAPDH, PSCA, XPNPEP1, RBP4, ARL3, PTPA, PSMB5, QNG1, S100A9, ACSL1, SERPINB13, C9, VPS26B, TSN, USP5, SFN, PFAS, C2CD5, FNTA, TNPO1, C1S, GPI, AGL, RPL5, PLG, C4A, MRC1, EIF2S2, NAE1, VAT1, EPHX2, SERPINC1, RAB7A, RPS6, HRG, PRKAR2A, NT5C, LDHB, CRK, SCPEP1, CAV1, GIMAP4, RRM2B, DDI2, SPAG9, BCAM, LCN2, CSRP1, ACTR2, STAT1, CASP1, FGA, PARVG, FAM120A, MX1, ACO2, ASL, ITGAX, COL6A3, TBC1D22A, MTDH, PDIA4, BAX, ARCN1, APOF, CLN5, SKAP2, TBCA, NAGLU, ALDH1A1, APOL1, PTMS, GLO1, CA2, HS1BP3, NDRG1, IGF2R, DCD, VPS13C, SYAP1, H1-5, XRN2, GPCPD1, NPC2, PSMA5, OSTF1, WFDC2, ARPC1B, SGTA, DCTN1, RCC2, HGFAC, CIB1, RAN, UCHL3, CLIP1, B2M, HMGN2, UBE2K, ARFGEF1, SERPINF1, RPS3, SNAP23, KTN1, SNX6, MUC13, GLRX, FKBP4, ATIC, GRHPR, RPL11, GNG12, DIAPH1, ADPRS, OXSR1, LAMP1, PPP5C, TNC, DDB1, PROZ, HSPD1, ARHGDIA, CTSS, LSR, AKR1C3, PSMD7, YWHAZ, HTT, TPT1, COPB1, EFHD2, RALB, GMPR2, EHD1, PTGR2, FAM3D, AHCY, PGM1, S100A7
Column: Data_Sheet_2.xlsx-all-Gene_Name
Caption: Click here for additional data file

Paper: PMC7477326
